Paper: PMC8801122
Source: Rummagene, which extracts columns of genes from supplementary tables. Genes are given as human symbols even where the study used another organism, and not in the table's order.

Column: v1.xml-Table_2-Gene_gene_symbol
Genes (19): ACTA1 ACVR1 ADCY8 CACNB4 CDC27 CXCL1 DDX27 EIF2B1 KCNS3 KRT5 MRPS18B PSME1 RNF43 RPL37A SAP18 SLC20A2 SNRPB TPM2 ZMYND15
